Paper: PMC11102563
Gene lists read by software from the paper's tables and supplementary files (Rummagene). Names were converted to human gene symbols, whatever the organism studied; row order is not kept.

Column: 41531_2024_715_MOESM1_ESM.pdf-15-SKP2
Genes (20): ANKRD45, ARB2A, BBIP1, CFAP44, CLIC6, DCAF1, FGFBP3, GCSAM, MAPK7, MTERF2, MTERF4, NDUFB9, PDIA3, PLEKHG1, PSMG4, RCAN2, SGPP2, SLC7A6OS, TBCE, UBE2N

Column: 41531_2024_715_MOESM1_ESM.pdf-16-BDNF-AS
Genes (20): ACTC1, ACTN4, ANKS1B, APBB2, C17orf100, ERAP1, GSE1, IFT20, KCNK12, MARCHF7, MT-ND1, PXN, RPL10, SHLD2, SLC18A2, SPRYD4, STMP1, TBPL1, TRIM59, YIF1A

Column: 41531_2024_715_MOESM1_ESM.pdf-22-CTC-250P22_2
Genes (18): CARHSP1, CBX5, CCN2, CCNC, GCNT1, GULP1, IGFL2, INTS8, KLC1, KRR1, LIPA, PBXIP1, SMAP1, SPARC, SPATA46, ST7L, VAX1, ZNF276

Column: 41531_2024_715_MOESM1_ESM.pdf-23-RP11-379K22_3
Genes (19): ARSG, BAZ2A, COXFA4L2, DLD, ENG, FAS, FBXO25, HDAC9, KATNA1, LHX5, MAP3K14, NFATC3, NPB, NUP62, SMARCC2, STRADA, TRPA1, YPEL4, ZEB2

Column: 41531_2024_715_MOESM1_ESM.pdf-24-RP11-156L14_1
Genes (21): CCND1, COL5A1, DNAJC11, ERBIN, ERCC2, GNB4, HEPN1, HOOK2, JMJD4, KLRF2, KRT18, MARS1, METAP1D, NES, NSUN7, OPN1SW, PLEKHJ1, RGS11, SCG2, UROD, ZBED5

Column: 41531_2024_715_MOESM1_ESM.pdf-25-KIAA1614
Genes (21): BBLN, CPNE1, D2HGDH, DNAAF19, ERMP1, FSTL1, FZD4, HDLBP, IFNLR1, KAZN, LTO1, MMP24, NUDCD2, PSMF1, PTK6, PTN, SHPRH, TKFC, TLCD3A, TMEM245, TSSK2

Column: 41531_2024_715_MOESM1_ESM.pdf-28-CTD-2062F14_3
Genes (19): ACTN1, CBR4, COL4A1, CPM, DIABLO, EDNRB, KMO, LCOR, MDK, MYO1E, MYO5B, OPN3, PNMA2, POMGNT1, SIDT2, SPTLC2, TRIM37, ZMAT5, ZSWIM1

Column: 41531_2024_715_MOESM1_ESM.pdf-29-RP11-517I3_1
Genes (20): ACAP1, AJM1, BET1, CYP11A1, DAAM1, EAF1, GLB1L2, IGFBP3, MACROH2A1, MN1, MTCL1, OGFRL1, OPN5, PIEZO1, SPC24, TAX1BP1, TMEM213, WDR24, ZNF718, ZNF862

Column: 41531_2024_715_MOESM1_ESM.pdf-30-GFM1
Genes (25): ACADVL, ADCYAP1, ALKBH4, ARHGAP5, ATXN1L, C1orf159, COL4A2, CSN3, CXCL14, DDX20, IGSF8, LPIN3, LYPD1, MNS1, MORN4, NHLH2, NPR3, P2RX6, PAH, PIK3IP1, PTP4A1, SIAH3, TBX10, TINAG, TRIP11

Column: 41531_2024_715_MOESM1_ESM.pdf-32-EHBP1
Genes (20): ABHD15, CMIP, COLEC12, DRC8, EFCC1, FAM13A, FXYD1, GADD45B, GAS2, GCC2, HIVEP3, ITGA5, ITPR1, MKRN3, NUDT8, PPFIBP2, PPP5C, SIGLEC10, TEX9, ZNF732

Column: 41531_2024_715_MOESM1_ESM.pdf-33-C11orf42
Genes (22): AMTN, ANO8, ASB8, BAHCC1, BEAN1, BRAT1, CENPS, DIS3, EMILIN3, GFER, GIGYF2, GPR107, LIN7A, MAML3, PKM, PLK3, PPIB, RAET1G, SKIDA1, SPDYE6, USP45, ZP3

Column: 41531_2024_715_MOESM1_ESM.pdf-34-RP11-428F8_2
Genes (20): C10orf95, COA3, DENND1C, EVA1B, GAD2, INHBE, MICAL1, MORN1, NOXO1, PBRM1, PITX2, PNISR, PSMB7, QKI, SLC16A8, SPATA7, UBR5, WDR54, WIPI1, ZFPM1

Column: 41531_2024_715_MOESM1_ESM.pdf-35-JAKMIP2
Genes (18): ACMSD, CALB1, DNAJC17, ERI2, FOSL2, HNRNPH3, MAVS, MTFR1, PAX9, PEF1, POLR1B, POU3F4, PTPN14, RAB13, RASSF10, SPON2, SYN2, TECR

Column: 41531_2024_715_MOESM1_ESM.pdf-36-ZNF790
Genes (19): CATSPERT, CAVIN1, CCDC107, DDX54, DHRS7B, HOATZ, KLF9, LBX1, LPIN2, NTRK2, P4HA3, PTBP1, SRSF11, TAF1C, TCEAL2, TMEM80, TSTD2, TTC23, ZFP14

Column: 41531_2024_715_MOESM1_ESM.pdf-37-TAGLN
Genes (20): ADGRL1, AMT, ANKRD28, APOE, CCP110, FBXL2, MAFK, MT-CYB, MYRFL, NDUFV1, PDK3, PLXDC2, PRKG1, PTPRN, SEC62, SIX5, SLC9A7, SOX2, SPATA32, ZNF436

Column: 41531_2024_715_MOESM1_ESM.pdf-38-KDM8
Genes (21): ANKDD1A, BBS10, CDH3, CHRNB1, CYBA, CYP8B1, ENAH, G3BP1, ID3, ISLR, KLHL34, LACTB, NTN1, PPP1R12B, RGP1, RINT1, SOX11, TOX, TRPM3, UPF2, XPO4

Column: 41531_2024_715_MOESM1_ESM.pdf-39-AC093390_1
Genes (19): ACOXL, COL3A1, GRPEL1, HSPB7, ITGAE, LZTS2, MAGI2, NOP9, NOTCH1, PRORP, PRPH, RBBP4, SLC8B1, SOX8, ST7, TBL1X, TPR, TSHZ2, ZC3H10

Column: 41531_2024_715_MOESM1_ESM.pdf-40-RP11-346M10_3
Genes (21): ANO7, ATXN3, BLNK, CDKN2AIP, COL9A2, DCDC2, HSPG2, IRF1, KRT7, LDLRAD4, LRRC57, OR52W1, PAPLN, RMC1, SBK1, SMTN, SOX1, SRRM1, TTR, UNC5C, YJEFN3

Column: 41531_2024_715_MOESM1_ESM.pdf-42-LA16c-395F10_1
Genes (20): BACH1, BTBD6, C2orf15, CEP57, CHMP2B, EDN1, FAM86B1, GPR148, IL1B, ODAM, PCNX2, PLG, PRPF40A, RAB6C, RDH14, SMAD1, STEAP2, STK16, STRA6, TUBB2B

Column: 41531_2024_715_MOESM1_ESM.pdf-43-RIMS4
Genes (24): A4GNT, AGFG2, ARHGEF16, CD4, CEBPD, CHGB, CREM, DNAJB2, FBXO2, FEN1, FOXP1, GZMA, KCNMA1, KLHL14, LAYN, LRP11, NCOR2, PCP4L1, SGCA, SHOC1, SLC25A3, SNAI3, STAC3, UPF3B

Column: 41531_2024_715_MOESM1_ESM.pdf-44-RP11-507J18_2
Genes (18): ARSJ, BMP2K, CABYR, DCHS2, GATB, KCTD21, KLB, LIPH, LMX1A, NAA25, ONECUT1, PAQR5, PPIC, R3HDM2, RUSF1, SLC52A1, SMCR8, UGGT1

Column: 41531_2024_715_MOESM1_ESM.pdf-45-SEMA6A
Genes (22): ACKR4, ADNP, CCSAP, DAZAP1, ELF3, ELK4, GALR1, IFITM1, IST1, LRRC46, MSX2, MYC, MYO7B, NMNAT2, PAPPA, PCDHA5, PTPRZ1, SIX3, SNRPD3, SSPN, SUMO1, TENM4

Column: 41531_2024_715_MOESM1_ESM.pdf-46-RP11-431N8_1
Genes (21): BCAR1, DHRS12, DHX8, EML2, EPHA5, F5, HAS1, HEBP2, IRS1, ITGA4, KIAA1755, NKX2-2, OR2AT4, PRRT3, PRSS51, RNF19A, SCNM1, TJAP1, TNNT1, WDR97, ZSWIM7

Column: 41531_2024_715_MOESM1_ESM.pdf-49-HSPH1
Genes (23): ACAD9, ARL8B, CACNA1S, CERS5, DCST1, FBN1, GPR75, HMGN5, ID1, KIRREL3, LIF, MSC, NF1, NRL, RASSF9, RBP5, SKI, SLCO1A2, SOX9, SPZ1, SRPX2, VWA2, WNK3

Column: 41531_2024_715_MOESM1_ESM.pdf-50-SCD
Genes (21): ARCN1, ASPDH, COL11A1, CYP2E1, DSG2, ERFL, GLB1L3, GRIK4, HOXB3, LTB4R2, NOS3, OPRD1, PREX1, PRMT6, RBBP6, RIN3, SLC22A17, TNS1, TXNL1, WARS1, ZBTB8A

Column: 41531_2024_715_MOESM1_ESM.pdf-51-WI2-85898F10_2
Genes (23): ATXN1, CAB39, CLDN18, CYB5R2, CYP24A1, DLX6, EVC, GPC6, GPR68, HSPD1, KCNT1, NPAS3, PERM1, PXYLP1, RSRP1, SCRG1, TMEM107, TPH1, TSPAN11, TUT1, VAT1L, ZNF324, ZNF597

Column: 41531_2024_715_MOESM1_ESM.pdf-52-RP11-235E17_6
Genes (24): ARL3, ARMC8, CCDC121, CCDC188, CHD5, CHRNA6, DHRS3, EDC3, IFT22, INTU, ITGA3, LDLR, LYST, MAF, PNPLA3, PRIMPOL, RAPGEF3, RNF157, SCUBE2, SKP1, SLC71A2, TPM4, YIPF3, ZBTB16

Column: 41531_2024_715_MOESM1_ESM.pdf-53-C12orf45
Genes (22): ACBD6, ATP9B, AUTS2, CFLAR, EPS8L2, FBXO24, FLRT2, FUBP1, GRK2, IQCN, LSM4, MKI67, NEIL2, PGM2L1, PLB1, PXDN, SHC3, SSTR1, TMEM86A, TTC39A, ZNF385C, ZNF391

Column: 41531_2024_715_MOESM1_ESM.pdf-54-GLS
Genes (20): CEPT1, COL1A2, CROCC, DRG1, GRHL2, KAT8, PDCD6IP, POU3F2, RAD21, RELT, REST, RFX7, RSRC1, SERPINE1, SGCZ, SPDYE1, SQLE, ST3GAL5, TKT, TNC

Column: 41531_2024_715_MOESM1_ESM.pdf-55-ZMIZ1-AS1
Genes (21): AFDN, AKR1C1, ATG9B, CMTM2, EHD3, FAM43A, HDGFL3, ITGB7, ITSN1, MMP15, PAPSS2, PCOLCE, PTCH2, RAI14, RNPEP, SLC35G6, STXBP3, SYCE2, TTC14, UBA1, ZFP69

Column: 41531_2024_715_MOESM1_ESM.pdf-57-KREMEN2
Genes (27): ADAMTS12, ANO4, ASIC3, CGB7, CSNK1G3, ETS2, IER5L, INPP5D, ITCH, MAP10, MYO10, NATD1, NFIX, PCSK1, PDHA1, PEX5L, RIF1, RPL29, SLC30A4, SNTG1, SSBP4, TCAF2, TMC2, UTP25, WDR87, XKR6, ZNF510

Column: 41531_2024_715_MOESM1_ESM.pdf-58-PIGZ
Genes (22): BAALC, BIRC5, DMAC2, DOK7, DPP7, FOXJ3, GOLGA4, HSD17B6, IFT81, INSYN1, LANCL3, LRPPRC, LRRC9, LRRTM2, NTF4, OPA3, PCDHB15, RTL5, SPATS2L, STEAP3, TAF3, ZSWIM5

Column: 41531_2024_715_MOESM1_ESM.pdf-62-IGFBP7-AS1
Genes (24): BLCAP, BMP6, BRF2, C8orf88, CALD1, CAPN12, CCDC152, COL1A1, FEM1B, FIP1L1, FSIP1, HLCS, HPS3, KRT8, MMP24OS, PCSK7, PLEKHG3, POLR2B, PRICKLE3, SMPD3, SPAG4, SRFBP1, TMEM120B, ZFYVE16

Column: 41531_2024_715_MOESM1_ESM.pdf-63-RP11-510J16_5
Genes (25): BBIP1, BRI3, CARM1, CLIC6, EPB41, EPN2, FAM234A, HNRNPA2B1, LUC7L3, MBNL1, MTERF2, MTHFD2, NECAB1, NOC2L, PDIA3, PHAF1, PLEKHG1, PTRH1, RCAN2, RNF141, RTRAF, SLC7A6OS, SPTB, TMEM97, ZNF483

Column: 41531_2024_715_MOESM1_ESM.pdf-64-GCSAM
Genes (29): ACTC1, ACTN4, ANGPTL6, ANKRD45, ANKS1B, APBB2, BAIAP2L2, BID, C17orf100, CARD14, ERAP1, FMNL1, INF2, LOXL1, MAPK7, MARCHF7, MT-ND1, MT-ND2, MTERF4, PSMG4, RPL10, SLC18A2, SPRYD4, STMP1, TBCE, TBPL1, TPM1, UBE2N, WDR3

Column: 41531_2024_715_MOESM1_ESM.pdf-65-TPM2
Genes (25): ACAD8, ANKS1A, CLDN4, CLOCK, HDDC2, HSD17B12, LDLRAD2, MYL9, NAV2, NKTR, NMT1, NTPCR, NUDT3, POLDIP2, PRUNE2, RELL2, SLC13A5, SNCA, SPATA1, SPIDR, STK25, SWT1, SYT1, TCFL5, ZNF142

Column: 41531_2024_715_MOESM1_ESM.pdf-67-CCDC13-AS1
Genes (30): ARSG, BAZ2A, CBX5, CCN2, CCNC, COL5A1, DLD, ENG, ERCC2, FAS, FBXO25, GCNT1, GULP1, HDAC9, HOOK2, IGFL2, KATNA1, KRR1, LIPA, MAP3K14, NFATC3, NSUN7, OPN1SW, PBXIP1, SCG2, SMARCC2, ST7L, TRPA1, VAX1, ZBED5

Column: 41531_2024_715_MOESM1_ESM.pdf-68-PCAT1
Genes (27): AFG3L2, CCND1, CDCA7L, CPNE1, D2HGDH, ERMP1, FSTL1, FZD4, GNB4, HDLBP, IFNLR1, JMJD4, KAZN, KLRF2, KRT18, LTO1, MMP24, NUDCD2, PMM1, PSMF1, PTK6, RGS11, SHPRH, SNRPD2, THUMPD1, TKFC, TMEM245

Column: 41531_2024_715_MOESM1_ESM.pdf-70-POMGNT1
Genes (29): ACAP1, ALKBH4, BET1, C1orf159, CBR4, COL4A2, CXCL14, CYP11A1, DAAM1, EAF1, GFM1, IGFBP3, IGSF8, LPIN3, MACROH2A1, MTCL1, NPR3, OGFRL1, OPN3, OPN5, P2RX6, PIK3IP1, PNMA2, SIDT2, TAX1BP1, TBX10, TINAG, ZMAT5, ZNF718

Column: 41531_2024_715_MOESM1_ESM.pdf-71-TRIP11
Genes (31): ABHD15, ADCYAP1, ARHGAP5, ATP8B4, COA1, CSN3, FAM13A, FIBIN, FXYD1, GADD45B, GCC2, GPR17, HRNR, IL21R, ITGA5, ITPR1, KCNA7, MDM2, MNS1, MORN4, MYO18B, NAP1L1, NUDT8, PARPBP, PPFIBP2, PPP5C, PTP4A1, SIAH3, TEX9, ZNF273, ZNF732

Column: 41531_2024_715_MOESM1_ESM.pdf-72-CMIP
Genes (30): AMTN, ANO8, BEAN1, C10orf95, CENPS, COA3, COLEC12, DENND1C, DRC8, EMILIN3, EVA1B, GFER, GIGYF2, GPR107, HIVEP3, LIN7A, MAML3, MICAL1, MORN1, PBRM1, PITX2, PLK3, PNISR, PPIB, SLC16A8, UBR5, USP45, WDR54, WIPI1, ZP3

Column: 41531_2024_715_MOESM1_ESM.pdf-73-RP4-686C3_7
Genes (30): ANKRD28, CALB1, CATSPERT, CAVIN1, DDX54, DNAJC17, ERI2, FBXL2, FOSL2, HNRNPH3, HOATZ, KLF9, LPIN2, MAVS, MTFR1, MYRFL, P4HA3, PEF1, POLR1B, PTPN14, RAB13, SPATA32, SPON2, SRSF11, TAF1C, TAGLN, TCEAL2, TMEM80, ZFP14, ZNF790

Column: 41531_2024_715_MOESM1_ESM.pdf-74-SEC62
Genes (24): AMT, ANKDD1A, APOE, BBS10, CDH3, CHRNB1, CYP8B1, ENAH, G3BP1, ID3, ISLR, LACTB, MAFK, MT-CYB, NDUFV1, PLXDC2, PRKG1, RGP1, RINT1, SIX5, TRPM3, UPF2, XPO4, ZNF436

Column: 41531_2024_715_MOESM1_ESM.pdf-75-CYBA
Genes (29): ACOXL, ANO7, ATXN3, BLNK, CDKN2AIP, COL3A1, COL9A2, HSPB7, HSPG2, IRF1, KRT7, LDLRAD4, LRRC57, LZTS2, MAGI2, NOP9, PAPLN, PRPH, RBBP4, SLC8B1, SMTN, SRRM1, ST7, TBL1X, TPR, TSHZ2, TTR, YJEFN3, ZC3H10

Column: 41531_2024_715_MOESM1_ESM.pdf-76-BCAS1
Genes (24): C2orf15, CDKN1A, EDN1, FRMD3, GPR148, IFIT3, MGST1, NKAIN4, ODAM, PARVA, PCNX2, PLG, PRRC2C, RAB6C, RDH14, SLC19A1, SLC9C1, SRPK1, STEAP2, STK16, STRA6, TLN2, USP32, ZNF575

Column: 41531_2024_715_MOESM1_ESM.pdf-77-CHMP2B
Genes (27): A4GNT, AGFG2, ARHGEF16, CD4, CEBPD, CHGB, CREM, DNAJB2, FBXO2, FOXP1, GZMA, IL1B, KCNMA1, KCTD21, KLHL14, LAYN, LIPH, PAQR5, PCP4L1, RIMS4, RUSF1, SGCA, SHOC1, SLC25A3, SLC52A1, UGGT1, UPF3B

Column: 41531_2024_715_MOESM1_ESM.pdf-78-AC010641_1
Genes (26): ACKR4, ADNP, ARSJ, CABYR, CCSAP, DAZAP1, ELF3, ELK4, EML2, EPHA5, GATB, IFITM1, IST1, LMX1A, LRRC46, MSX2, MYC, MYO7B, NMNAT2, PAPPA, PCDHA5, PPIC, SIX3, SNRPD3, SUMO1, TENM4

Column: 41531_2024_715_MOESM1_ESM.pdf-79-OR2AT4
Genes (27): BCAR1, DHRS12, DHX8, F5, GAS6, GTPBP2, HAS1, HEBP2, HEPHL1, IL23A, ITGA4, ITM2B, KCNJ10, KIAA1755, PODXL, RCAN3, RGS17, RNF19A, SCNM1, SLC5A10, STYXL2, TJAP1, TNNT1, WDR97, ZNF114, ZNF12, ZNF19

Column: 41531_2024_715_MOESM1_ESM.pdf-81-MSC
Genes (27): ARCN1, ASPDH, ATXN1, CACNA1S, CLDN18, COL11A1, CYB5R2, CYP2E1, DSG2, ERFL, FBN1, GLB1L3, GPC6, GPR68, HMGN5, LTB4R2, NOS3, OPRD1, PERM1, RBBP6, RIN3, RSRP1, SLC22A17, TNS1, TPH1, ZBTB8A, ZNF324

Column: 41531_2024_715_MOESM1_ESM.pdf-82-VAT1L
Genes (30): ARL3, ARMC8, ATP9B, CCDC121, CCDC188, CHD5, CHRNA6, CYP24A1, DHRS3, FBXO24, HSPD1, IFT22, IQCN, ITGA3, KCNT1, LYST, MAF, PXYLP1, RAPGEF3, RNF157, SCUBE2, SKP1, SLC71A2, TMEM107, TPM4, TTC39A, TUT1, ZBTB16, ZNF385C, ZNF391

Column: 41531_2024_715_MOESM1_ESM.pdf-83-PXDN
Genes (27): CEPT1, CFLAR, CMTM2, COL1A2, CROCC, EPS8L2, FLRT2, FUBP1, GLS, GRHL2, GRK2, KAT8, LSM4, NEIL2, PDCD6IP, PGM2L1, PLB1, RAD21, RELT, REST, RFX7, RNPEP, SERPINE1, SSTR1, ST3GAL5, TKT, TMEM86A

Column: 41531_2024_715_MOESM1_ESM.pdf-84-RP11-195F19_30
Genes (24): ACTA2, ATG9B, CCDC80, EHD3, FAM43A, FZD6, HDGFL3, ITGB7, KCNH1, MBNL2, NELFCD, PAPSS2, PCOLCE, PTCH2, RAI14, RIF1, RIPOR3, RPL29, STARD5, TMEM108, TTC14, ZFP69, ZNF510, ZNF747

Column: 41531_2024_715_MOESM1_ESM.pdf-85-SLC30A4
Genes (33): ADAMTS12, ANO4, BAALC, BIRC5, CGB7, DMAC2, ETS2, FOXJ3, GOLGA4, IER5L, IFT81, INPP5D, ITCH, LANCL3, LRPPRC, LRRC9, LRRTM2, MAP10, MYO10, NATD1, NTF4, OPA3, PCSK1, PEX5L, SPATS2L, SSBP4, TAF3, TCAF2, TMC2, TSEN54, UTP25, WDR87, XKR6

Column: 41531_2024_715_MOESM1_ESM.pdf-99-RP11-118M9_3
Genes (25): ACAD9, ACTR3C, AGGF1, ARL8B, CAMK4, CCDC134, CYC1, DLX6, GRIK4, HOXB3, HSPH1, KIRREL3, NRL, PREX1, PRMT6, SCD, SCRG1, SLIT1, SOX9, SRPX2, TSPAN11, TXNL1, UBAP1, USP1, WARS1

Column: 41531_2024_715_MOESM1_ESM.pdf-100-CAB39
Genes (25): ACBD6, AUTS2, DRG1, EDC3, EVC, INTU, ITSN1, LDLR, MKI67, NOPCHAP1, NPAS3, PNPLA3, POU3F2, PRIMPOL, RSRC1, SGCZ, SHC3, SLC35G6, SPDYE1, SQLE, SYCE2, TNC, UBA1, YIPF3, ZNF597

Column: 41531_2024_715_MOESM1_ESM.pdf-101-MPRIPP1
Genes (25): ABCA3, ACKR5, AFDN, AKR1C1, ASIC3, C12orf43, CSNK1G3, DPP7, GATA3, HIP1R, HSD17B6, INSYN1, KREMEN2, LRP2, MMP15, NFIX, OARD1, PCDHB15, PDHA1, PIGZ, RTL5, SNTG1, STEAP3, STXBP3, ZSWIM5

Column: 41531_2024_715_MOESM1_ESM.pdf-113-FAM86B1
Genes (17): ACMSD, ASPM, CTSB, DHX38, GSE1, IGFBP5, IPPK, ITGBL1, KATNAL2, LYPD1, MST1, NR2F1, PTPRN, SCYL3, SKIDA1, UCHL5, YPEL4

Column: 41531_2024_715_MOESM1_ESM.pdf-117-SKP2
Genes (14): ACADVL, DCAF1, DNAJC11, FAM169A, GAS2, MAP1B, NCAPD3, NDUFC1, PSMC1, SEMA4G, SMIM15, SPRN, TIGD7, TSSK2

Column: 41531_2024_715_MOESM1_ESM.pdf-118-RP4-734G22_3
Genes (16): ADCY7, ADGRL1, ASB8, DIS3, DNAAF1, GFAP, KLC1, LYRM2, MOCS1, NLRC3, NPB, TMED1, TMEM213, UQCC5, USP47, ZHX3

Column: 41531_2024_715_MOESM1_ESM.pdf-119-AKAP8
Genes (24): ANKS1B, BAIAP2L2, BBIP1, CBR4, CCNC, CPM, ENAH, ERAP1, HDAC7, HOOK2, KMO, MTFR1, NCOR1, NTPCR, PDAP1, PHKG1, PPIB, PRRC2C, RNF169, RPL10, SIX5, STAT1, TBCE, ZFYVE16

Column: 41531_2024_715_MOESM1_ESM.pdf-120-EPHA5
Genes (34): BDNF, C10orf95, CARM1, CLDN22, COA1, DAAM1, EMILIN3, GNB4, GPR107, JMJD4, MARCHF7, MAVS, MT-CYB, MYO5B, PAPLN, PCNX2, PEF1, PNISR, POLDIP2, PSMG4, RAD21, RGS11, RPL30, SHPRH, SLC16A8, SLC19A1, SRSF11, STK25, TCEAL2, TMEM97, TRIP11, UBR5, USP45, ZSWIM1

Column: 41531_2024_715_MOESM1_ESM.pdf-121-TXLNA
Genes (26): ANGPTL6, ARHGAP5, ARSG, BID, BTG3, CARHSP1, EVA1B, FAM13A, IFI16, IGSF8, ITPR1, KRR1, LRRC57, NSUN7, OPN1SW, POLR1B, POMGNT1, RAB13, RAPGEF3, RBBP4, SPATA1, SPON2, SPRYD4, ZBED5, ZNF551, ZNF789

Column: 41531_2024_715_MOESM1_ESM.pdf-122-PIK3IP1
Genes (25): ACOXL, BEAN1, BMP6, CDKN2AIP, CLU, COA3, EAF1, EPN2, ERMP1, FZD4, GIGYF2, HEBP2, IL21R, LIN7A, LTO1, MICAL1, MMP24, NAV2, NKTR, PLD4, PMM1, SMARCC2, ZNF142, ZNF436, ZSCAN18

Column: 41531_2024_715_MOESM1_ESM.pdf-123-PNMA2
Genes (36): ADORA2B, BAZ2A, CARD14, CD4, CLOCK, DENND1C, ELK4, FAM234A, FAS, FBXO25, FMNL1, GCNT1, ICMT, KATNA1, LIPH, LPIN2, LSM4, MAFK, NECAB1, NOP9, NUDT3, PAPPA, PBXIP1, RELL2, RGP1, RPS28, RUSF1, SIDT2, SLC7A6OS, USP22, WDR54, ZC3H10, ZMAT5, ZNF461, ZNF575, ZNF732

Column: 41531_2024_715_MOESM1_ESM.pdf-124-RNF168
Genes (32): ACAD8, APBB2, ATP5PD, C17orf100, CAPN12, CDCA7L, CENPS, COL4A1, COL4A2, DIABLO, DLD, FIBIN, FXYD1, HCFC1R1, KCNH1, KLF9, LDLRAD4, MACROH2A1, MAPK7, MTERF4, MUC3A, NDUFV1, NEFH, PDIA3, RCAN2, RPL37A, SCG2, SKI, TINAG, WDR3, YJEFN3, ZNF790

Column: 41531_2024_715_MOESM1_ESM.pdf-125-P2RX6
Genes (27): ASPDH, C1orf159, CMIP, ECHDC2, ERI2, FOSL2, FSTL1, HNRNPA2B1, HRNR, LPIN3, LUC7L3, MAML3, MDK, MT-ND1, MT-ND2, NMT1, OGFRL1, PARPBP, PHAF1, PHLPP2, RAB6C, SF3B2, SPIDR, SWT1, SYT1, TBX10, UQCC2

Column: 41531_2024_715_MOESM1_ESM.pdf-126-DESI1
Genes (27): ABHD15, ACTN1, BLNK, CAVIN1, CCDC152, HS1BP3, HSPG2, ISLR, KAZN, LIPA, LZTS2, MMP24OS, MORN1, MTERF2, MTHFD2, MYH9, NUDT8, PCOLCE, PRKG1, PTRH1, RPL29, SNRPD2, SPARC, TMEM120B, TSEN54, ZFP14, ZNF483

Column: 41531_2024_715_MOESM1_ESM.pdf-127-COL5A1
Genes (26): ADCYAP1, ANO8, ATP8B4, COL11A1, COL3A1, CPNE1, CYP8B1, DDX54, ENG, ERCC2, HIVEP3, HSPB7, ITGA3, KCNA7, KRT18, KRT7, MBNL1, MYO10, OR2AT4, PRPH, PRUNE2, RIMS4, RTRAF, UTY, ZNF273, ZNF718

Column: 41531_2024_715_MOESM1_ESM.pdf-128-TNS1
Genes (31): APOE, ARHGEF16, BAG3, BBOX1, BBS10, CALD1, CCN2, COL9A2, FIP1L1, GADD45B, GATB, HSD17B12, HSPB1, ID3, INF2, LOXL1, MDM2, MORN4, MYC, MYO18B, MYRFL, NKAIN4, NKG7, PLAC9, PSMD4, RPL22, SIAH3, SLC52A1, SMPD3, SPATA32, TRPM3

Column: 41531_2024_715_MOESM1_ESM.pdf-135-CTD-2015H6_3
Genes (30): ANKS1B, C10orf95, CBR4, CCNC, COA1, EMILIN3, ENAH, EPHA5, GNB4, GPR107, HOOK2, JMJD4, MYO5B, NCOR1, NTPCR, PAPLN, PDAP1, PHKG1, POLDIP2, PRRC2C, RGS11, RNF169, RPL10, SIX5, SLC16A8, SRSF11, STAT1, UBR5, ZFYVE16, ZSWIM1

Column: 41531_2024_715_MOESM1_ESM.pdf-136-MAVS
Genes (31): BDNF, BID, BTG3, CARM1, CLDN22, DAAM1, FAM13A, ITPR1, MARCHF7, MT-CYB, OPN1SW, PCNX2, PEF1, PNISR, POMGNT1, PSMG4, RAB13, RAD21, RBBP4, RPL30, SHPRH, SLC19A1, STK25, TCEAL2, TMEM97, TRIP11, TXLNA, USP45, ZBED5, ZNF551, ZNF789

Column: 41531_2024_715_MOESM1_ESM.pdf-137-CTB-79E8_2
Genes (26): ACOXL, ANGPTL6, ARHGAP5, ARSG, BEAN1, CARHSP1, CDKN2AIP, CLU, COA3, EVA1B, IFI16, IGSF8, IL21R, KRR1, LRRC57, MMP24, NKTR, NSUN7, PIK3IP1, POLR1B, RAPGEF3, SPATA1, SPON2, SPRYD4, ZNF142, ZNF436

Column: 41531_2024_715_MOESM1_ESM.pdf-138-RP5-858B6_3
Genes (28): ADORA2B, BMP6, DENND1C, EAF1, EPN2, ERMP1, FMNL1, FZD4, GCNT1, GIGYF2, HEBP2, LIN7A, LTO1, MAFK, MICAL1, NAV2, NECAB1, NOP9, NUDT3, PLD4, PMM1, PNMA2, RELL2, RPS28, SMARCC2, WDR54, ZNF461, ZSCAN18

Column: 41531_2024_715_MOESM1_ESM.pdf-139-ZNF732
Genes (36): APBB2, BAZ2A, CARD14, CD4, CLOCK, DIABLO, ELK4, FAM234A, FAS, FBXO25, HCFC1R1, ICMT, KATNA1, LDLRAD4, LIPH, LPIN2, LSM4, MACROH2A1, MAPK7, NDUFV1, PAPPA, PBXIP1, PDIA3, RGP1, RNF168, RPL37A, RUSF1, SCG2, SIDT2, SLC7A6OS, TINAG, USP22, WDR3, ZC3H10, ZMAT5, ZNF575

Column: 41531_2024_715_MOESM1_ESM.pdf-140-ATP5PD
Genes (29): ACAD8, ASPDH, C17orf100, CAPN12, CDCA7L, CENPS, CMIP, COL4A1, COL4A2, DLD, FIBIN, FXYD1, HRNR, KCNH1, KLF9, LPIN3, MAML3, MT-ND2, MTERF4, MUC3A, NEFH, NMT1, OGFRL1, P2RX6, RCAN2, SKI, SYT1, YJEFN3, ZNF790

Column: 41531_2024_715_MOESM1_ESM.pdf-141-RP3-330O12_5
Genes (30): ABHD15, BLNK, C1orf159, CAVIN1, DESI1, ECHDC2, ERI2, FOSL2, FSTL1, HNRNPA2B1, HS1BP3, HSPG2, ISLR, LIPA, LUC7L3, MDK, MMP24OS, MT-ND1, MYH9, NUDT8, PARPBP, PHAF1, PHLPP2, PRKG1, RAB6C, SF3B2, SPIDR, SWT1, TBX10, UQCC2

Column: 41531_2024_715_MOESM1_ESM.pdf-143-COL3A1
Genes (30): ADCYAP1, ATP8B4, BBS10, COL11A1, COL9A2, CYP8B1, DDX54, ERCC2, GATB, HIVEP3, HSD17B12, HSPB7, ITGA3, KCNA7, KRT18, KRT7, MBNL1, MDM2, MYC, MYO10, MYO18B, NKG7, OR2AT4, PLAC9, PRPH, RIMS4, RPL22, SLC52A1, TNS1, UTY

Column: 41531_2024_715_MOESM1_ESM.pdf-144-INF2
Genes (26): APOE, ARHGEF16, BAG3, BBOX1, CALD1, CCN2, EPB41, FIP1L1, GADD45B, HDAC9, HSPB1, ID3, IGFBP3, LOXL1, MORN4, MYRFL, NKAIN4, OPN5, PSMD4, RSPH10B2, SIAH3, SMPD3, SPATA32, TPM1, TRPM3, USP32

Column: 41531_2024_715_MOESM1_ESM.pdf-145-PCED1B-AS1
Genes (26): ACTN4, AMTN, BRI3, C8orf88, CHMP2B, CHRNB1, COLEC12, D2HGDH, GPR17, HOATZ, IL1B, ITGA5, LDLRAD2, MTCL1, NFATC3, PLEKHG3, PLK3, PTP4A1, RNF141, SLC8B1, SPAG4, SPTB, SPTLC2, ST7L, TMBIM4, TMEM245

Column: 41531_2024_715_MOESM1_ESM.pdf-150-GATA3-AS1
Genes (15): CELSR2, FGFBP3, GALR1, HADHA, HOXA10, HOXA2, KIF7, LCOR, NT5DC4, POU3F4, RHCG, SLC32A1, SYN2, TSTD2, URM1

Column: 41531_2024_715_MOESM1_ESM.pdf-156-CASK-AS1
Genes (14): CERT1, DDX20, FANCD2OS, IFT20, MARCKS, NTN1, PAH, PIGZ, PPP1R12B, RECQL4, RSRC1, SLC25A26, SYTL4, UROD

Column: 41531_2024_715_MOESM1_ESM.pdf-159-MST1
Genes (16): ACMSD, ASPM, CTSB, DHX38, GSE1, IGFBP5, IPPK, ITGBL1, KATNAL2, LYPD1, NR2F1, SCYL3, SKIDA1, UCHL5, VPS35L, YPEL4

Column: 41531_2024_715_MOESM1_ESM.pdf-164-ASB8
Genes (14): ADCY7, ADGRL1, DIS3, DNAAF1, GFAP, KLC1, LYRM2, MOCS1, NPB, TMED1, TMEM213, UQCC5, USP47, ZHX3
